Paper: PMC13600811
Source: Rummagene, which extracts columns of genes from supplementary tables. Genes are given as human symbols even where the study used another organism, and not in the table's order.

Column: Table_1.docx-1-Reporting_code; Table_1.docx-2-item
Genes (10): ADCY1, ADCY2, ADCY3, ADCY4, ADCY5, ADCY6, ADCY7, ADM2, ADM5, PCSK5

Column: Table_1.docx-9-No
Genes (14): ADCY1, ADCY2, ADCY3, ADCY4, ADCY5, ADCY6, ADCY7, ADCY8, ADM2, ADM5, ASAH1, PC, PCSK5, PCSK7

Column: Table_1.docx-10-No
Genes (13): ADCY1, ADCY2, ADCY3, ADCY4, ADCY5, ADCY6, ADCY7, ADCY8, ADM2, ASAH1, PC, PCSK5, PCSK7
